Paper: PMC11868092 (part 2 of 3)
Gene lists read by software from the paper's tables and supplementary files (Rummagene). Names were converted to human gene symbols, whatever the organism studied; row order is not kept.

Column: DataSheet2.xlsx-Module_4-gene_short_name
Genes (766): KLRC1, PGP, LRFN4, PTGDR, DNASE2, HLA-DPB1, LRRK1, ZNF684, RAMP1, PCDH1, BCAP29, PROK2, CCDC12, MEIS2, ENY2, CACNA1C, GOLM1, ARHGAP10, CASP1, RHOB, FCGR3A, KIAA2013, H4C11, SMIM13, PTGDS, PHLDA3, CEBPB, SP140, CD63, CD2, IFT20, MYBL1, RAB27B, TMX4, VPS18, FLNA, KATNAL1, PRDM1, GNB2, CDKN2A, NUDT14, CACNA2D2, GSK3A, RAP2A, ADIPOR2, IL12RB1, KIR3DL1, UAP1, CEACAM8, TESK1, STX4, ITPRIPL1, SH3RF2, ERLEC1, FAM167B, CAB39L, LYG1, IL2RG, SLA2, GRN, SLC27A3, THAP12, CALR, CHMP1A, DCP1B, TRIM36, STXBP2, SSBP3, CX3CR1, TPMT, ZBTB38, NIPSNAP2, TBX1, BBS12, RASAL3, OASL, IL17RC, NCAPH, EVA1C, OS9, CHST11, OPTN, CTDSP1, VANGL1, OOEP, ZNF365, SDF2, ANO5, NARF, SSBP4, GZMA, ARMCX6, KLRG1, MEGF9, HLA-DRB5, TMEM161A, PARVG, COPS8, SIRT2, GTF2E2, KLF11, DOK6, RAB22A, ARL6IP1, RBPMS2, EXOSC9, KIF19, CAPNS1, HHEX, WDR41, JAKMIP1, SPON2, IFIT2, CD160, DLG5, RDX, HLA-DQB1, BAK1, FAM110A, DNAI3, NUAK1, CENPB, STOM, CMTM3, PRSS57, GTF3C1, TTC38, MOB2, FASLG, CCL23, CEBPA, ESYT1, CYB561D2, KIFC3, RDH10, MPZL1, CCL3L1, IL18RAP, GNLY, H2AC21, IL18R1, KIR3DL2, SLC52A2, SLBP, LYPLA1, ITGB1, TYMP, SH2D2A, MAP4K1, IL10RA, RHOU, RAB27A, HLA-DPA1, SBSPON, HSP90B1, ARRB2, NCOA4, ZNF668, NUGGC, MICALL1, COQ8B, IFI16, CBX4, HLA-E, BTBD2, HSPA1A, WDR54, H3C13, GUSB, DDRGK1, CFLAR, TMEM178B, JKAMP, NGFR, VPS26B, WIPF1, PIGK, CALM2, MIIP, RTL6, TDRD12, NIBAN1, DRC2, REEP5, MAP1LC3B2, SMAD5, BCL2L1, LPAR6, RNF19B, CLPTM1, BUB3, FHAD1, SLC38A10, TSPAN2, RFNG, CAP1, SLC66A3, PEDS1, TTYH2, APOBEC3C, GAS1, CTSZ, PLEK, IFIT3, SNX24, TRIB3, NPR3, SMKR1, SOX13, RBFOX3, SAP30, SF3B2, BCAP31, SDF4, HBA1, SPATA20, IL2RB, PATL2, VCL, MAN2B1, BSG, TICAM1, FBXW5, TMEM185A, H1-4, TSHZ3, LIPA, TEX22, WSB2, ZC3H15, TSLIG3C, CHPF2, HYLS1, EDARADD, VOPP1, ACLY, FADS2, GOLGA7, SLC35A4, TP53I11, SLC2A4RG, ERP44, DOK2, IFNL1, GNB1, HLA-A, SH3GLB1, TGFB1, SEPTIN9, KHDC1, CTIF, HLA-C, MINK1, HLA-DRB1, AGAP1, IQGAP1, SPTB, STING1, SLC38A5, SMAD7, ABI3, ZDHHC14, MYDGF, CLIC3, MIB2, NDC80, ICAM3, UQCRHL, SGCD, TNF, PSTPIP1, ACBD5, AQP1, PDLIM2, IDH1, MAF, FAM117A, SLC39A11, RGS9, SCO2, CANX, MSC, RSU1, ODC1, CCL4L2, CIMAP1B, PIWIL4, TMED1, ADGRG1, TFR2, ARL6IP5, LCP1, PIP4K2A, CCDC51, EAF1, HEG1, SELENOS, GPR137B, SH3KBP1, G6PD, DDOST, MYOM2, AIM2, CHP1, C1QA, CLEC2B, EIF4G3, RNPEPL1, HOXC4, RNF167, MISP3, MDGA1, RALB, RAB11FIP5, CYP4F22, ZYX, KIAA0040, FAM53B, ZBTB49, PKN1, AKR1C3, ARL5A, TLN1, FBXO6, GNAL, SLC30A8, PHF13, AJM1, RASSF4, RGS3, SCAMP2, H2AC14, ZFPM1, DGKQ, PPP3CC, LYN, GRINA, DERL2, SEPTIN7, KIAA1671, PLEKHA5, AP2B1, FCRL6, TAF5, TBC1D10C, BTN3A2, PPP2R2B, PSEN2, UBE2J1, NRROS, SLC25A53, TBX21, CHMP4A, ST3GAL4, RASSF1, NCR1, PTP4A2, ACTR1A, TINF2, NACC2, GBP2, ANKMY2, GOLIM4, CYRIB, SLC9A9, TPRG1, TSC22D4, HDAC9, SLC1A7, TMBIM6, GPAA1, SHKBP1, IL18BP, CIC, EIF5A2, MARK4, ADAM8, CYP2F1, UFD1, TBC1D10B, SLC75A1, EVL, KLRC3, M6PR, VAMP2, CTSC, NME8, DAPK3, NCKAP1, ACTA2, PPP5C, SLAMF7, ADRB2, ACO2, HPS1, PLOD1, KIAA0930, BFSP1, B3GAT3, TSEN54, NTHL1, DAZAP2, PYHIN1, RASGEF1A, CYBA, HIVEP3, TMEM14A, FEZ1, TMEM201, MAPRE2, CCL3, GALM, LAIR2, GPS1, MARS2, TPM3, FOXD1, UPP1, STARD7, COMMD3, IL5RA, SERTAD3, A2M, CAPN1, H2AC15, RAB5IF, TTC16, FKBP11, COMTD1, CNBD2, NHERF1, FDXR, PDIA6, NME3, ZFYVE21, MSN, IFNG, MGAM, WIPI1, DNAJC1, MXD4, ABHD17A, DNAJB11, CASP7, ALAS1, SKAP2, SELPLG, SH3TC1, SLC25A22, WDR1, RGS14, RHOF, ADAMTS1, GFI1, EFNA4, FCGR3B, YWHAZ, CTSS, SLC38A12, LLGL2, CTSD, TMEM59, ZNF683, CACNB3, TPRN, SMIM29, SPG21, SH3BP1, RPN1, NCAM1, GNAI3, EDDM13, SYNM, KIR2DL4, CCDC117, ABHD17C, EFNA5, FGFBP2, RPN2, GLIPR1, RNH1, PRSS38, COLGALT2, CST7, AHNAK, CD247, HLA-B, LMNB1, CTNNA1, FHIP1B, LLGL1, SZRD1, AOAH, LCNL1, FBXL6, CD3G, SMPD3, CD8A, CALHM2, CDKN2D, TNIP3, DMAC2L, PARD6G, DHRS7, ATL1, VGLL4, GZMB, DPYSL2, ADA, TOR2A, SCAMP3, HCLS1, LETM2, APBB1IP, RALBP1, LILRB1, DIPK2A, GNG2, PTPN18, GRK4, MYO3B, SAP30L, PIK3R2, COL6A2, VASP, PTGES2, LAG3, ANXA6, NQO2, CES1, IQCC, ENDOD1, RHEBL1, SND1, H2BC13, FERMT3, BOLA2B, CTSW, BMF, YPEL3, RCAN2, TP53I13, CPNE1, CCL5, PDGFRB, VPS37D, NLRX1, CHI3L2, DAB2, FLAD1, LSP1, TGFBR3, MICB, RAP2B, WEE1, CCL4, P4HB, XBP1, GZMM, PTPRJ, FDPS, PDZD4, TBCC, WDR76, ST6GALNAC6, FGR, PODN, WASF2, PDIA3, KIR2DL1, GOLGA8M, PRF1, KIR2DL3, MLC1, DOCK5, CCDC112, SPATA33, CD53, HLA-DMB, ARRDC1, RYR1, SLC25A23, ID2, PSAP, CYBC1, CXCR1, ELF4, EHD1, RCBTB2, LRPAP1, ASCL2, SYNGR1, ANXA4, PEX11A, SH3BP5, ARPC5L, UEVLD, SNX12, EPHX4, GCH1, HYOU1, GRK6, ARL4D, WDR45, BBC3, TNIP1, AMPH, DOLPP1, SLC61A1, KLRD1, LAT, RECQL, CD81, MTERF2, CREB3L3, CERS2, SUN2, OGG1, H2AC12, TMEM102, MMP24OS, PDGFD, EFHD2, SIL1, MATK, PLD3, SAMD3, COPZ2, LGR6, ITGB7, MAN1A1, FRMD8, MVP, TMED9, CTDNEP1, PLOD3, ATP1A3, FLVCR2, CNFN, EMC3, EPSTI1, ATG5, CD244, FOXD2, EXOC2, UBE2F, STIP1, DEF8, CD300A, PCBP4, SCLT1, CARMIL3, FADS1, VMA22, FRMPD3, SERTAD1, CARNMT1, NCK1, DOCK6, PZP, AKIRIN2, ZSCAN2, GPR27, MITD1, RRAS2, GZMH, CD86, TMEM170A, TAPBP, S1PR5, FGL2, DAPL1, APMAP, SPCS2, TMEM120B, GDPD5, HES6, PDLIM1, SLC25A20, NKG7, TAP1, DCAF13, SASH3, HDGF, LAMP1, RASSF7, FGFR1OP2, IFIT1, CCR5, ABCA3, CST3, RETREG2, SNX10, CD58, PAXX, FCRLB, PSTPIP2, PTPN6, ZNF34, UBE2A, PGAP6, SPRYD7, TPST2, HLA-F, PDIA4, RAB37, MRS2, TGFBR3L, F2R, SRPK2, SHISA4, SERPINI1, UBE2Q1, PALM2AKAP2, ITGB2, ADAMTSL3, SLC37A3, ARPC2, VPS16, CRIM1, EBP, PRSS23, AMZ2, PTPA, PIK3R3, MMP23B, SHISA5, ATOSB, ACTN4, ENPP5, MON1A, VRK2, PALLD, PRR5, NCALD, TNFRSF1B, MTPN, MAP3K6, NIPAL2, HLA-DQA2, SLC39A7, SLAMF8, SCNM1, ARF6, GNS, PPP1R14C, LIM2, KLRF1, IRF5, BIN2, TRIOBP, NFIL3, PHLDB2, PLEKHG1, SKAP1, SEPTIN8, F8A3, CAPN2, EIF4EBP2, ABHD12, JAZF1, H2AC6, AXIN1, CMKLR1, SHARPIN, SLC11A1

Column: DataSheet2.xlsx-Module_5-gene_short_name
Genes (610): PHF12, UBP1, LRRC8B, TMEM167B, EXOC3, SNRNP200, MED17, EIF5B, MARK3, EPM2AIP1, SLC25A4, EPS8, TRIM11, CSGALNACT2, LATS1, SETX, XIAP, NLRP1, ANKRD36B, KDM3B, TCHP, GIGYF1, SNRNP70, TLE1, SRSF4, BOD1L1, SREK1, KRR1, MCCC2, ARHGEF18, ANKFY1, LRRC41, CLASP2, EP300, APPL1, RAB1A, DNASE1L1, SPCS3, BORA, PHF10, SETD2, GPBP1L1, ITPRID2, PARP14, SCAF11, PPP1R3E, USP14, BCL9L, POLR1A, TBL1XR1, ADAR, MBNL1, YLPM1, KLHL21, EPB41, CCDC47, NUFIP2, MECP2, KMT2A, TRA2B, PATZ1, FARSA, ZNF281, TMEM94, TPM2, DVL3, NGLY1, U2SURP, HUWE1, CSNK1A1, ZNF12, UPF2, DLG1, TRIM23, NEMF, USP32, CEP192, GMNN, OGA, STK10, AGO1, ANAPC5, RNMT, LACC1, PKN2, ANO9, WASHC1, CDC40, ZKSCAN8, RBM6, SEL1L, ILF3, FAM91A1, MTMR1, ACAD8, MTR, PPP1R2, PRPF38B, PGGT1B, USP47, MAX, BIRC6, PAPOLG, KDM2A, SUPT5H, SPPL3, FBXO21, ARHGAP26, RB1, SEC23A, SMG1, SIK3, HEXD, ANKRD36, RELA, DZANK1, EXO5, TNFRSF13C, DYNC1LI2, UBR2, PUM1, NLRC5, NBAS, MSL2, FAM133B, FUBP1, SIRT3, KRABD5, ARHGEF1, LBR, CCNT2, IST1, DDHD1, B4GALT4, TOGARAM1, NEDD4, RB1CC1, ERV3-1, LMBR1L, HACE1, TCIRG1, DCAF1, DHX30, ANKHD1, ELF2, SP100, SETD3, SRSF1, SP1, LSG1, MED29, TMC8, SHPRH, PI4KA, MAP1LC3A, SPEN, UBR4, XPO5, ARID1B, GOLGB1, ALDH3A2, ATG2B, ZNF621, TNIK, IKBKG, KAT6A, ATOSA, CHD3, ZNF395, PLEKHA2, SF3B3, CCDC186, PRIMPOL, SENP2, TBKBP1, ELP2, MRE11, TNRC6A, TPP2, PROSER3, DUSP11, MINDY2, MYRF, FOXN3, OSBPL2, MTREX, NEK9, TAF1C, CRCP, DCP2, STK38, PITPNM2, DMTF1, DHX40, DDX19A, PPRC1, POLR2J3, KIF1B, SRSF10, NOM1, ZC3H14, VAMP4, STRADA, HNRNPL, SMPD4, GLYR1, TMCC3, MBTPS1, TAF2, MLLT6, TFIP11, RBM17, TTC17, PMM2, CHD6, JARID2, NUP88, NHLRC2, ZGPAT, CMTR1, CYLD, WDFY2, CIAO1, KAT6B, TCERG1, NFATC2IP, SLC4A7, ASXL2, PPHLN1, PMPCB, PHF20L1, SFT2D3, ENTPD4, CCSER2, ATP7A, SNX13, UHRF2, IRAG2, MON2, MED13L, XPR1, NRN1L, SMARCC1, ROCK1, ASH1L, UBR1, DYNC2I1, ZNF207, ABTB3, SF3B1, DPP9, ITPR2, LUC7L, NEDD1, CYTH1, IWS1, PRPF40A, ADD3, FAM111A, BAG6, JMJD1C, CTDSPL2, TMEM43, HEATR5B, PIK3R5, STIM2, FMR1, LSR, NPEPPS, ZNF292, SLC25A16, CERK, ZBTB5, BDP1, PBRM1, DDX39B, GOLGA8B, NPIPB5, PRPF8, KPNA4, AFG2A, PSME4, CUL5, BRD9, SUMO4, COMMD2, GTF2IRD2, THAP6, PPP3R1, MCM9, LRBA, HIF1AN, REV3L, PSMD12, ATP8A1, CCP110, BPTF, RBM26, SLC25A44, STK24, KLC1, TLE3, YOD1, EIF2B5, PRRC2A, ZNF451, SERINC3, MLYCD, PAN3, LNPEP, GOLGA4, SMPD1, FAM217B, NRDE2, TMC6, HPS5, FANCM, ZBTB11, BAZ2A, WDR70, SMIM7, RCCD1, KIF22, SLC23A2, GRAP2, PCM1, TUT4, PPP4R3B, LRCH1, SFPQ, CHD2, EIF3B, ATP6V0A2, TRIP11, PRRC2C, ZC3H7A, GRAMD1A, ITPR1, ERMAP, MSI2, SLFN12L, MGA, NAAA, POLR3A, EZH1, THUMPD2, INVS, RBMS1, MKNK1, TNPO2, PDS5B, BBX, RNF38, ACSS1, NUP98, WDR82, ANKRD44, TRIM38, SCAF4, ARL17A, METTL14, WHAMM, ABCC5, DHX36, PRRC2B, USP7, DPH7, RBM33, ZBTB21, AVL9, LUC7L2, GTF2I, CASP8, FBXO3, USP6, G3BP1, MARF1, RBBP4, BAZ2B, CHORDC1, CSNK1E, AKAP9, SEC63, GPBP1, DICER1, CDADC1, PEX26, RBM27, NBPF9, CCDC18, SRRM2, RIF1, KDM4C, DDX10, MIER3, DIS3L2, SAMD9, RNF111, CUL2, UBXN4, SBNO1, TET2, LARP4, CARD11, ZZEF1, PIGT, MLH3, VPS35, ORC4, CREBBP, DDB2, TP53INP1, PCNX1, CTRL, NPIPB4, CNOT2, BCLAF1, NAGA, CHCHD7, PRP4K, DPY19L3, WDR47, OGT, MARCHF6, TAS2R14, USP16, SYMPK, PCSK7, RBM25, KHDRBS1, FNBP4, ATAD5, RNF149, REPS1, DDX17, YTHDC1, ATRX, KTN1, DGKD, CTBS, NR2C1, DOCK11, IQCB1, SLC25A36, SERINC1, BRD3, SEC24A, CDC42SE1, MED6, MYCBP2, TMEM131, KDM7A, RPRD1B, AGO3, TAOK1, CEP170, FRYL, XRN1, LCOR, MBD5, CDK13, TMEM87A, KMT2C, CYB5R5, U2AF1, OSBPL8, CLN3, RBM5, BTF3L4, HSPH1, EIF5, VEZT, AQR, PPP4R3A, NUDT4, RAB43, AP1G1, TLK2, PDCD6IP, ARID2, RNGTT, PRDM2, CNTRL, POGZ, HERC1, ARIH1, LPIN2, VAPA, ERO1B, CSNK2A1, UNKL, NAA30, POLR2B, SLCO3A1, STAG1, SUGP2, RICTOR, TRIM33, USP19, HECA, ZNF615, PAXBP1, HPS4, CEP95, LIX1L, SRP54, CAND1, PIK3C3, SRSF11, L3MBTL1, RABGGTB, PRKAA1, ZNF326, POC1B, POM121C, ATP13A3, BTN3A1, HNRNPU, SUPV3L1, WIPI2, BAP1, CASP8AP2, SEC23B, ANKRD11, PHIP, RNASEH1, MAGT1, HYCC2, ARL16, FAM76B, TRMT9B, NIPBL, WDR91, ARHGAP17, NKTR, SRGAP2, RNF44, CERS6, NSD2, RAB14, UTRN, XPO6, ORAI2, PDPK1, VIRMA, TARDBP, BRAF, HIF1A, MBTD1, LENG8, WDR19, RLF, KHDC4, GALC, B4GALT3, ZBTB37, PJA2, IFT38, MAN2A1, SKIC8, ANKRD36C, RC3H2, ITSN2, SMCHD1, MED23, ZMYM2, RAB21, BRWD3, ESCO1, UFL1, ZNF827, RC3H1, GTF2IRD2B, ZMYND8, FAR1, DOCK8, CELF2, HECTD1, SFI1, CDK12, KLF13, AP4B1, TECR, ATXN2L, EIF2AK2, ZNF800, TMEM63B, INPP4A, UBE3C, UBE2H, EHMT1, LRRC58, PSMD11, MKLN1, TGOLN2, SF3A1, INO80D, KLHL11, JAK3, SPG7, SMARCA4, TIMCC, PTK2B, MVB12A, STAT6, NLRP2, SLC4A4, ALMS1, COG5, MDM4

Column: DataSheet2.xlsx-Module_6-gene_short_name
Genes (533): GOLGA8N, ZNF623, ZNF84, YIPF4, ZBED6, SNX16, ATM, ZC3H12D, ZNF724, NUB1, SLC13A4, TUG1, CCNC, IRF2BPL, GSDMB, AFF1, ADAMTS6, GANAB, TMEM260, UTP15, SLC12A7, KLF9, SEPSECS, KCNC1, ITFG2, RBM12B, ANKZF1, SLC16A7, ZNF718, RNPC3, ERMN, MAP4K4, ARID5A, RBM34, KIAA0586, FAM184B, BMPR2, G2E3, STX2, TAPT1, SRSF6, TMTC3, GABPB2, DND1, HBS1L, ZNF460, HBP1, KANTR, PPIL4, GANC, GDAP1, ELK4, TCEANC2, OTUD6A, TRIM66, FAM120B, LBH, SLC19A2, LIMD2, ZBTB40, RASA2, RSBN1, ARRDC5, CLN8, PPWD1, SUPT16H, PCMTD1, EEFSEC, GTPBP3, TMEM116, PNISR, SAMHD1, TSPAN14, RESF1, RIPOR2, KAT2B, NAA35, SLC35F1, ZRANB2, BRWD1, COG1, NSUN3, MAPRE3, RPGR, WDR73, SH2B1, UBE3A, AMT, POLR2J2, IKZF1, SLC14A2, IPO7, CWC22, CBX7, SLC60A2, ERAP1, NWD1, AAK1, ZNF440, PIAS2, MIGA1, CD33, ATXN2, TRAF3IP3, SECISBP2, ARMC9, BICD1, SARM1, PPP6R3, NXN, INTS12, USP20, CACNA1D, RBM28, POGLUT1, CHML, EEA1, IREB2, GRIP1, LY75, CCDC7, ANKRD46, CASD1, ATP9B, ANKH, GNB5, FBXW11, ESYT2, ST3GAL3, TAF8, GOPC, MAVS, SON, TMED4, NUP205, ETFBKMT, SLC39A10, CNNM3, SOS2, PCBP2, CD68, PAAF1, SEMA4D, ANKRD49, CSPP1, ZFYVE28, KRABD2, ELAPOR2, FBXO38, LYRM7, WDR36, SYNGAP1, AK3, FKTN, LMBRD2, GARIN1A, DNAJA4, ARHGAP45, GREM1, TENM1, SP140L, HERC4, VARS2, DPH1, STAG2, TBC1D14, TCAF1, NBPF19, CATSPERB, ITK, ZNF638, LMBR1, LONP2, KLF3, HSPA4, CDC23, NDUFAF7, UNC5CL, ZNF500, PIGG, USP3, CFHR2, USP34, PUS7L, KDM3A, TBCK, CEP85L, CDK6, SLC35F6, PRKAG2, TRDMT1, TGS1, IFT80, LSM11, ERCC5, DRAXIN, RTL10, DCAF10, SLC5A3, POU6F1, ZNF644, NAP1L4, FYB1, GOSR1, MRNIP, KLHL42, TMPO, TRIM73, ATG10, NIPAL3, PARP11, STAM, AIPL1, ZNF587, ARL10, RPE, CARF, PECAM1, RNF43, ZBTB25, CCBE1, ERCC6, RBM41, UBR3, TAS2R4, ZFP82, PGBD2, UBE2G2, TTC7B, LRRC4, TNRC6C, ESR2, ATAD1, PTAR1, ZNF235, KCTD18, CLCC1, SLC25A45, ATXN7, ZNF92, SPTBN1, KDM1A, CREBZF, BBS9, SLC6A6, TMEM41A, CCNG2, C5AR2, ATR, IL2RA, VWA8, GPSM2, ENTPD5, SNX27, CCAR1, ZNF556, KREMEN1, ELMOD3, NUP43, METTL16, KDM5B, UTP20, STK4, PUM3, CYP20A1, DDX47, N4BP2, ZNF320, HSPBAP1, MEF2A, CTNND1, ZNF790, TOP3B, TRIM34, TMEM131L, QSOX2, SULF2, SMIM8, POU5F2, NAIP, ZNG1E, TBC1D15, KLRC4, TTC14, AASS, ZNF493, ARL13B, ZFAND4, PIGL, RBM48, OR11G2, SNX29, CENATAC, B3GAT2, GOLGA8A, SACK1G, CADM2, ORC2, PRR12, NET1, OARD1, TENT4A, ZNF45, TEFM, BBS10, CIRSR, PDE6A, ZGRF1, SLFN5, TRMT13, PEX11B, CRK, HERC3, ZBTB4, SCNN1A, KBTBD7, USO1, CEP350, PPM1K, NUP107, NFIA, CHST2, PKD2L2, PRRC1, MFSD8, DOCK10, SULT1C2, RLIM, RAD51D, RHAG, GOLGA7B, SLC11A2, SPON1, PLK2, MEGF8, VWCE, ZSCAN25, NMNAT1, DPYD, IP6K1, ATP10A, ERMARD, ZMYM3, EPHA4, SNX25, CBLL1, ZNF432, AEN, KANK3, SLC25A13, RBAK, MPPED2, COX19, CDHR4, TSGA13, APH1B, NOTCH2NLC, SMARCAD1, KCNJ5, PDE7A, TMED7, TASOR2, PDCD11, MAP3K4, SLC7A6OS, IFT88, PIK3CD, FOXJ3, FBLIM1, PHC3, DET1, MSH6, ZNF595, TLCD2, ORMDL1, CD2AP, RARS1, RCSD1, URB1, PHACTR1, GIGYF2, XYLT1, CA5B, CCDC85C, B3GLCT, PHF3, AHI1, TECPR1, CYP2R1, CYP3A5, MORN3, NEMP2, CRY1, SCML4, UBQLN1, NR1D2, TC2N, ANKRD12, EMP2, P2RX4, STX16, CDK2, ETS1, SMAD2, CAPN7, ZCCHC3, SAMD8, PRRG3, LRPPRC, ERLIN2, CPSF6, CLEC2D, CAMK1D, ZNF189, AZI2, SH3TC2, TF, LONRF1, MYO9A, MIB1, EHBP1, CREBRF, EFL1, LUC7L3, AP5M1, NUCKS1, SLC22A5, PHF14, SSH2, PARG, TSTD2, PTGR2, ATP11C, CDYL, CENPC, RSRC1, RIC1, ACSL3, COLEC12, AGAP5, SHOC2, SERF1A, TNFRSF10A, L1TD1, CELF1, SHLD2, KLHL24, POGLUT3, ARRDC3, CNOT6, ZNF564, PAK2, ZNF430, FSCN3, KIAA1586, PIK3CA, SEC22B, DYRK2, TNRC6B, PILRA, ZNF234, CSDE1, ALG6, CFAP54, FNIP1, GABRD, CRNKL1, CROCC, RIPOR3, RNASEH2A, AKAP10, TMBIM4, USP33, SGPP1, OCLN, RBSN, LANCL2, FBXW8, BMP2K, SKIC3, RNF13, HEMK1, DBT, KRIT1, MYO18A, TOPORS, RBMXL1, YTHDC2, ZNF611, LEPR, NLK, TRMT2B, ITIH4, PLEKHA8, FEM1B, INTS8, ZNF83, EDEM3, H2AC7, UBE3D, STT3B, EDN1, ZNF507, SLX4IP, SPECC1L, DCUN1D4, EPG5, HMBOX1, CYSLTR1, N4BP2L2, NAT10, CCDC180, KPNA1, ZC3HAV1, NEK5, TRMT11, ALG10, TTC19, CWF19L2, PM20D2, FHIP2B, TASP1, MX1, GCNT3, RFX5, NEK1, SKI, TBCE, COIL, CREB1, ST3GAL5, KIAA0232, PSIP1

Column: DataSheet2.xlsx-Module_7-gene_short_name
Genes (460): RFPL2, BTG1, KLF10, ELK3, UBC, NTN4, CPNE7, MAP1A, FXYD7, H2AX, PLCB1, SLC17A3, RILPL2, SDR42E2, HSPE1, GADD45G, PERP, ZP1, CNTNAP1, EPHB6, NETO2, ALYREF, RIPK2, IER2, KNG1, CD80, KDM6B, RNF207, DKK3, DAB2IP, TMEM171, CXCR5, ACVR2A, SOCS1, NRIP3, MAFF, ENPP1, NOCT, CHN1, YWHAH, CXCR4, RHOG, MYADM, PTPN13, NFKBID, HAUS2, CSRNP1, ZDHHC11B, JUN, CTSH, ABCA1, PHF20, PLEKHA7, AKT1S1, NFKBIA, STX11, BHLHE40, GPR65, NCR3, BCL7B, LYAR, SOCS2, FAM107B, CGRRF1, STYK1, AFDN, ARHGDIA, CPLX2, SLC3A2, WDR86, CTSA, XCL1, AVPI1, PDGFA, RBM8A, NIBAN2, CPNE5, CAMK2N1, CHPT1, LMNA, METRNL, ZNF571, IRAK3, RHOH, SPTSSB, TNFAIP3, CYFIP1, DMKN, TENT5C, HLF, H1-1, FAM174A, MT2A, TSC22D3, HPSE2, SRGN, AP3M2, ID1, GLTP, LTC4S, LRP12, LOXL1, BRSK1, BCAS2, CRIP2, IL33R, ADRA2B, CD200R1, ATG101, ACE, PMAIP1, CHRAC1, CD69, FTH1, CD40LG, NUDT15, FXYD1, ADORA2A, PRXL2C, MGLL, TRIM2, RGCC, TUBB4B, CD74, CYP2E1, PRELID3B, IER3, SEPTIN10, PHLDA2, RARA, SOD2, IL4I1, RAB6B, NR1D1, FSD1, PPP1CB, FBXL8, MAP3K8, TANC1, H3C4, ATN1, CCR6, SOWAHC, SPINT1, CARD19, TMEM88, CHRNE, SEMA5A, IL4, KIF5C, TTLL10, SYT5, FADS3, CIBAR1, H1-2, WNT1, AKAP5, SAMD4A, IL17RE, SYTL4, ERRFI1, PLPP5, IL1R1, CLIC5, TUBB2A, CD82, DUSP1, BTG2, FAS, DYNLT3, ARHGEF39, ARHGAP15, GFPT2, ATP6V0C, ATP1B2, GZMK, CNOT9, STX3, H1-3, F12, HNRNPA0, BCAT1, DUSP10, CLN6, TNFRSF4, MCAM, ATF3, RORC, HNRNPLL, SPRY2, MAPK8IP1, SNUPN, CISH, RGS1, RGPD2, TNFSF9, GABRE, NXT1, LRFN3, RNF145, NR4A1, CHMP1B, PNRC1, PRR7, H3-3B, EFHC2, TMED10, MGAT2, ADAM12, MXI1, CAMK1, FOSL1, MDFIC, PACSIN2, LZTS1, SULT2B1, CSF2, RGS2, HERPUD1, HSPA2, MB21D2, EDN3, BCL3, PLAUR, CR1, BCL2A1, ZBTB16, AIRE, SAMSN1, CMC2, FOSL2, PCGF5, WNT11, LGALS3, RGS16, HSPA1B, DUSP4, LDLRAD3, CLCF1, DHCR7, CCR4, ARL4C, NSG1, BAMBI, MRFAP1, CCR10, TUBA4A, FOSB, LTK, XCL2, CD79B, ADAM19, PLA1A, CMTM5, MTHFD2, LITAF, KLRB1, FKBP9, GNAS, HOMER3, CSF1, YPEL5, SSR3, HSPA5, RCE1, USP12, HTR1F, GABARAPL1, ZFP36, SELENOK, CMC1, RBM38, RGS18, GNA15, ZNF703, CLDND1, CASK, IER5, SPRY1, RADX, NECAB1, SPRED2, TNFRSF18, ADARB2, CYB561, ME1, G0S2, TIMP1, AKAP12, PAK1, RTKN2, TLCD1, MNDA, NEFL, CFH, CITED2, HSP90AA1, LST1, JUNB, NPM2, LDB2, MPZL3, NINJ1, PIANP, CKS2, TPBG, GATA3, PRNP, TTC39C, PDE4B, TNFSF13B, MID1IP1, GPR15, ERN1, DGCR6, AR, TPD52, MAP1LC3B, SPECC1, TIAM1, KLF16, RASD1, IRF2BP2, PTGER4, UST, EIF1, IL12RB2, CD4, H1-10, RSPH1, ANK3, TSPAN18, TSPAN15, FDXACB1, TEAD1, UTS2, NEU1, CHST7, FSTL4, CEP170B, PGRMC2, GNAO1, CYCS, FOS, CDC42EP4, PTGDR2, ATP1B3, DDIT4, CDKN1A, GADD45A, ZNF331, HSF4, NEO1, MLF1, FBXL16, ITGA1, ADAM23, CLC, DNLZ, STAU1, GADD45B, CA2, FLT4, PIM3, FGF9, YBX3, MMP25, PDGFB, LAPTM4A, FAM43A, ROR2, FRMD4B, PLEKHO1, WHRN, TRIQK, AQP3, MAPK1IP1L, FUT7, EVA1A, OSM, ARID5B, MTFP1, NSMCE3, UBE2S, B4GALT1, SACK1D, PI16, COL5A1, BAIAP3, B3GNT2, MBOAT1, SQSTM1, SRSF3, SNAI1, RNF122, PHACTR2, CCL20, GPR183, ZFP36L2, JUND, RNF139, CD83, PPP1R15A, JMJD7, ITM2B, LINGO4, PPP1R2C, DUSP2, ELOVL5, IGFBP3, FURIN, H2AC19, SBDS, ARL4A, MCTP1, FCGR2A, COL5A3, P3H3, TRIB1, LATS2, TAGAP, ZNF462, PITPNC1, KRT1, ICAM1, SLC4A10, C2CD4D, AREG, SPAG1, IL23R, GREM2, RNF126, DNAJB9, H3C2, CREM, ETV3, PHLDA1, CCR9, DUSP5, PTGER2, IL2, ZMIZ1, SCART1, IL15, ISCA1, DNAJB1, GPN2, AMOTL1, NAPA, P2RY14, NR4A3, FSCN1, CASP9, RASD2, CHRNA1, FAM177A1, LTA, ARF1, NCF4, SCN2A

Column: DataSheet2.xlsx-Module_8-gene_short_name
Genes (385): SCAF8, ARMH3, SCYL2, NUP58, HIPK3, METTL8, ZNF16, ADAM15, UBXN8, GART, ENPP4, NFX1, TSEN2, MBD4, CCDC28A, AARS2, RAPGEF1, SMU1, DYM, MTSS1, SIRPB1, PAFAH1B2, LY6G5B, ST8SIA6, WTAP, SUPT6H, PCID2, ZFY, SUSD1, NPLOC4, VAMP3, CRAMP1, B3GAT1, ACIN1, FBRS, CREB3L2, SH2D1B, SNRK, CALCOCO2, TIAL1, AMFR, SLC14A1, GPR141, MASTL, NPIPB13, GDI1, WIPF2, KMT2D, B4GALT5, MAPKAPK5, BECN1, KIF21A, MAP3K5, SLF2, ZBTB41, ZNF708, BLOC1S6, RAB6A, ATP2A2, SLC25A37, CCDC125, TRANK1, TMEM245, ZFX, TUBG1, BPGM, CDK5RAP1, PIP5K1C, ZNF267, BRAT1, ITPR3, ATL3, CLUH, GOLGA3, XPO4, RAB11FIP4, MTMR12, TMEM183A, ANKRD13A, CPNE3, IBA57, ATP2C1, PPP2R2D, LYSMD2, PCGF3, MBNL2, CAPN3, NOTCH1, BHLHE40, VPS11, TOMM70, XAF1, ACER3, UBAP1, ZNF3, CMAS, DLGAP4, TMEM181, GPATCH2L, HACD3, C1GALT1, DCAF6, TSPAN3, ZBTB7B, MOSMO, PSMD5, DIDO1, DCTN1, SDHA, NABP1, POGK, GCA, MED1, SLAMF1, MVB12B, SYT11, WWP2, YJU2B, SIRAL2, ABCC10, CASP3, NCBP2, ZFAND2B, CCDC102A, ATP8B2, OSBPL9, PANK2, HEXB, MFHAS1, ANXA7, GNL3L, MNT, SRSF8, HIBCH, WWP1, VPS4B, VPS13D, PHKB, DCAF11, MIGA2, ELOA, EGLN1, EXOG, KLHL36, ZNF33A, SMG5, RFT1, ZNF100, DIP2A, ANKLE2, PTPRE, LY9, RTTN, TYW5, HELZ2, UGCG, TUT7, PLA2G12A, ARID4A, MYO6, OTUD4, UBTF, IVNS1ABP, WDR5, STRN3, HMGCR, PPFIBP2, PSMD1, MFGE8, KIF5B, PTBP2, ZNF654, APC, PHYKPL, RALGAPA2, GON4L, ATP6V1H, CCDC50, ABI2, GLUL, UNK, SAFB2, SRPK1, ZNF236, GYG1, MBD6, FAM219B, SIRT1, RBM12, ABHD17B, MYO18A, ADCY9, GMEB2, LANCL1, KHNYN, TPP1, TTBK2, LYZ, TRAPPC6B, MSL3, SDR39U1, NBN, ATP11A, S100A8, FASTK, PAPSS1, KHSRP, SPG11, ARHGAP8, RINL, CHSY1, FOXRED1, TRIM28, ZNF700, TAPBPL, ZNF875, ERBIN, S100A9, MARCHF7, ZDHHC2, RBM15, UBE2G1, HERC5, AKT1, JADE1, TRIM41, LPIN1, CHUK, RHBDF2, ZC3H7B, UBR5, ULK1, CCDC191, CPEB2, CD59, PITPNB, SEMA4C, KMT2B, UBN2, RFX3, RALGAPA1, CWF19L1, TUT1, RORB, TRNT1, SLC12A2, TDRD3, ZNF124, CGAS, DZIP3, RCOR1, PBX2, DNAJC2, FTSJ1, NOL9, JADE2, DDX42, ATF6, COPG1, QTRT2, USP11, DNAJC13, ARIH2, MLX, BTBD7, SEMA4A, TXNRD1, DDI2, TMCO4, WSB1, SVIL, PRKCQ, CORO2A, SEL1L3, TBC1D22B, U2AF2, ARSG, SLC15A3, DENND4C, ARHGAP27, ZNF148, NDUFS2, TEP1, ZNF75A, HDAC5, DIS3, NPHP3, FOXN2, BTBD10, TCF7L2, TMEM273, RSKR, LRRC40, SEC31B, TRPM7, PI4K2A, PAF1, NAPRT, CDC34, AGO4, NRAS, ANKRD17, RXRA, RPAIN, EEIG2, CMTR2, PRKAR2A, AGL, GLMN, CTCF, RHEB, CEP135, GSN, EEF2K, CRTC1, PYROXD1, KCMF1, PLCXD1, BRMS1, PSMC6, SLA, HOOK3, DENND10, MFSD11, RBMX, SSR1, ZNF562, NUP62, RBBP7, ATXN7L3B, TSLIG1, PLXND1, SENP7, SRGAP2C, NPC1, PPP1R21, ELAVL1, SMYD4, DST, SLC33A1, GSK3B, MLLT10, TNKS2, DLG3, EMC2, MSH3, NECTIN3, TSNAX, YKT6, HIP1, ECD, FAAP100, RAB11FIP2, CLASP1, USP24, AMDHD2, E4F1, ZCCHC14, TXLNG, WWC3, PPP1R12B, MICAL1, TRIM13, PPAN, COG7, LRRC37A2, CYBB, METTL17, MGAT1, BIN3, CCNY, ACAP2, MCEE, TOGARAM2, ITCH, TRAPPC11, GAPVD1, CYB5R1, PPP2R1B, WAPL, SURF6, ARL17B, DGKE, MIA3, SIGLEC10
